Paper: PMC12379196
Source: Rummagene, which extracts columns of genes from supplementary tables. Genes are given as human symbols even where the study used another organism, and not in the table's order.

Column: 12672_2025_Article_2777.nxml-Table_1-Genes; 12672_2025_Article_2777.nxml-Table_2-Target; 12672_2025_2777_MOESM2_ESM.xlsx-S14-Unnamed_1; 12672_2025_2777_MOESM2_ESM.xlsx-S15-Unnamed_8; 12672_2025_2777_MOESM2_ESM.xlsx-S17-Tab_S17_Colocalization_results_of_three_datasets_for_5_genes_with_EC-associated_SNPs
Genes (5): CCR1, CCR3, RXFP2, SCAP, SETD2

Column: 12672_2025_2777_MOESM2_ESM.xlsx-S6-Unnamed_1; 12672_2025_2777_MOESM2_ESM.xlsx-S9-Unnamed_1; 12672_2025_2777_MOESM2_ESM.xlsx-S12-Unnamed_1
Genes (1352): A1BG, AANAT, ABAT, ABCA7, ABCB8, ABCC1, ABCC3, ABCC4, ABCC5, ABCC6, ABCG2, ABL2, ABO, ACACB, ACADM, ACADSB, ACAT1, ACKR1, ACP2, ACP3, ACP5, ACP6, ACSS3, ACVR2A, ACVR2B, ACY3, ACYP2, ADA, ADA2, ADAM28, ADAM9, ADAMDEC1, ADAMTS10, ADAMTS13, ADAMTSL4, ADCY9, ADH5, ADHFE1, ADK, ADO, ADORA1, ADORA2A, ADORA2B, ADRB1, AGA, AGER, AGPAT2, AHR, AHRR, AKAP13, AKR1B1, AKR1C1, AKT1, ALAD, ALCAM, ALDH16A1, ALDH1A1, ALDH2, ALDH3A2, ALDH4A1, ALDH5A1, ALDH7A1, ALDH8A1, ALOX15, ALOX5AP, AMACR, AMH, AMPD3, AMY2B, ANGPT1, ANKK1, ANPEP, ANXA1, ANXA5, AOAH, AOC1, APOBEC3A, APOBEC3B, APOBEC3G, APP, APRT, AQP9, ARAP2, ARG1, ARNT, ARRB2, ARSA, ARSB, ASGR1, ASNS, ASPH, ATF1, ATF4, ATG4B, ATIC, ATM, ATP10A, ATP1A4, ATP1B1, ATP2C2, ATP7B, ATRAID, AXIN2, B2M, B3GAT1, BACE1, BACE2, BAK1, BAMBI, BARD1, BAX, BAZ2B, BCAR1, BCAT1, BCR, BIRC3, BIRC7, BLK, BLM, BLVRA, BMP1, BMPR2, BOLA1, BPI, BRD1, BRD3, BRD7, BTN3A1, BTN3A2, BTNL8, C1QA, C1QTNF6, C1R, C3AR1, C4A, C4B, C4BPA, C5, C6orf120, C8B, CA13, CA6, CA8, CACNA1A, CACNB3, CAD, CALCRL, CAMK1D, CAMK4, CAMKK1, CAMLG, CAPG, CAPN1, CAPN10, CAPN2, CARD9, CASP2, CASP3, CASP7, CASP8, CAST, CAT, CATSPER2, CBLN3, CBR1, CBR3, CBS, CBX1, CCDC3, CCDC80, CCHCR1, CCL20, CCL24, CCL4, CCL4L2, CCNA1, CCNT1, CCR1, CCR2, CCR3, CCR5, CD101, CD109, CD151, CD164, CD177, CD180, CD1A, CD1B, CD244, CD274, CD300A, CD300C, CD300LD, CD300LF, CD302, CD320, CD33, CD36, CD37, CD3E, CD40, CD47, CD52, CD55, CD59, CD63, CD84, CD9, CD93, CDA, CDC25B, CDC42, CDC7, CDH2, CDH23, CDK10, CDK11A, CDK11B, CDK5R1, CDKL1, CDKN2B, CDKN2D, CELA1, CELSR1, CELSR2, CEP68, CERK, CERKL, CES1, CFAP44, CFD, CHD4, CHI3L1, CHI3L2, CHIT1, CHN2, CHPT1, CHRFAM7A, CHRNA5, CHRNB1, CHRNB2, CHRNE, CHST11, CHST13, CHST8, CHSY1, CHURC1, CISD1, CLCN1, CLCN6, CLCN7, CLEC11A, CLEC12A, CLEC4C, CLEC4E, CLK4, CLSTN1, CMKLR1, CNGA4, CNP, CNR1, COCH, COL11A2, COL17A1, COL18A1, COL23A1, COL5A3, COL6A1, COL6A2, COL9A3, COLQ, COMT, COPA, COQ8B, CORT, CPA5, CPAMD8, CPQ, CPT1B, CR1L, CRABP2, CRAT, CRB2, CREG1, CREG2, CRELD2, CRISP2, CRISP3, CRISPLD2, CRY2, CRYZ, CSNK1D, CSNK1G1, CSNK1G2, CST3, CST7, CTBS, CTH, CTPS1, CTRC, CTSA, CTSB, CTSC, CTSF, CTSH, CTSK, CTSS, CTSW, CTSZ, CUBN, CX3CR1, CXCL16, CXCL5, CXCL8, CYB5D2, CYB5R1, CYB5R2, CYB5R3, CYP19A1, CYP26B1, CYP27A1, CYP2D6, CYP4F12, CYP4F3, CYP4V2, CYTH2, CYTL1, DAGLB, DAPK1, DAPK2, DAPK3, DCAF4, DCBLD1, DCLK2, DCPS, DCTD, DDO, DDOST, DDR1, DDRGK1, DEAF1, DEFA3, DEFA4, DEGS1, DGAT1, DGAT2, DHFR, DHRS1, DHRS12, DHRS4, DHRS4L2, DHRS9, DLG5, DMPK, DNPEP, DOCK10, DOCK8, DPEP2, DPEP3, DPP9, DPYD, DRAM1, DRAXIN, DROSHA, DSE, DSTYK, DTNBP1, DUSP3, DUT, DYRK4, EBPL, ECE1, ECM1, EDEM2, EED, EFEMP2, EFTUD2, EGLN2, EIF2AK2, EIF2AK4, EIF2B1, EIF5A, ELP5, EMC10, EML4, ENC1, ENG, ENGASE, ENOSF1, ENPP2, EPAS1, EPB41, EPDR1, EPHA1, EPHA4, EPHB2, EPHB3, EPHB4, EPHX2, EPM2A, ERAP1, ERAP2, ERCC3, EREG, ERN1, ESR2, ESYT2, ETS2, EZH1, F13A1, F2RL1, F2RL2, F5, FAAH, FABP2, FAM177A1, FAM20A, FAM3B, FANCA, FANCD2, FARP2, FARS2, FASN, FBLN5, FBN1, FBN2, FBXL17, FBXW7, FCER1A, FCER1G, FCER2, FCGBP, FCGR2B, FCGR3B, FCN1, FCRL1, FCRL3, FCRL5, FDFT1, FES, FFAR4, FGFBP2, FGFR1, FGFR4, FKBP15, FKBP9, FKRP, FLT4, FMO4, FNTB, FOLR3, FPR1, FSTL3, FSTL4, FTO, FUCA1, FZD1, FZD2, FZD3, FZD6, GAA, GABRR2, GAD1, GAK, GAL, GALK1, GALNS, GANAB, GAPVD1, GBA1, GBA2, GCH1, GDF15, GDF7, GFM1, GFPT1, GGCX, GGH, GGPS1, GGT1, GGT7, GHRL, GLCCI1, GLIPR1, GLO1, GLS, GM2A, GNA11, GNLY, GNS, GPD2, GPER1, GPNMB, GPR141, GPR146, GPR160, GPR162, GPR19, GPR25, GPR35, GPR42, GPR65, GPR83, GPR84, GPX4, GPX7, GRAMD1B, GRB14, GREM2, GRIK4, GRK4, GRM2, GRN, GSN, GSTCD, GSTK1, GSTM1, GSTM2, GSTM3, GSTM4, GSTM5, GSTO1, GSTO2, GSTZ1, GUCY2C, GYPC, GYPE, H1-0, H3-3A, H3C6, H4C16, H6PD, HDAC10, HDAC7, HEBP1, HEMK2, HERC2, HEXB, HIF1AN, HIPK2, HKDC1, HLA-A, HLA-B, HLA-C, HLA-DOB, HLA-DPB1, HLA-DQA1, HLA-DQA2, HLA-DQB1, HLA-DRB1, HLA-DRB5, HLCS, HNRNPA1, HP, HPD, HPGD, HPSE, HRH4, HSD17B1, HSD17B11, HSD17B14, HSD17B7, HSPA4, HTR6, HTRA3, HTT, HUS1, HYAL3, IARS1, ICA1, ICAM1, ICAM2, ICAM3, ICMT, ICOSLG, IFNAR1, IFNGR1, IFNGR2, IGFALS, IGFBP2, IGSF8, IK, IKZF1, IL10, IL11RA, IL12RB1, IL12RB2, IL15RA, IL17RA, IL17RB, IL17RC, IL17RE, IL18R1, IL18RAP, IL1RAP, IL32, IL4R, IL6R, IL6ST, INPP5D, INSIG2, INSL3, INSR, INVS, IPO8, IRF6, IRS1, ISG15, ITGA1, ITGA4, ITGA7, ITGA9, ITGAX, ITGB2, ITGB5, ITIH2, ITIH4, ITPA, ITPKA, ITPKB, ITPR2, ITPR3, KAT2B, KBTBD11, KBTBD2, KBTBD7, KCNC4, KCNE1, KCNG2, KCNJ15, KCNK13, KCNK17, KCNMA1, KCNN4, KDM1B, KDM5A, KHK, KIR2DS4, KIR3DL1, KIR3DL2, KLC1, KLC3, KLHL17, KLHL24, KLHL30, KLHL35, KLHL36, KLHL5, KLK1, KLKB1, KLRC1, KLRC2, KLRD1, KMO, KMT5A, KSR1, KYAT1, KYNU, L3MBTL3, LACTB, LAIR2, LAMA5, LAMB3, LAMC1, LAMC3, LAP3, LARS1, LCAT, LCN8, LDHA, LDLR, LEPR, LGALS2, LGALS8, LGALS9, LIG3, LILRA1, LILRA2, LILRA4, LILRA5, LILRA6, LILRB1, LILRB2, LILRB4, LIMK1, LINGO2, LIPA, LIPC, LIPE, LIPM, LIPN, LMAN1, LMNA, LMTK1, LOXL2, LOXL3, LPAR1, LPAR2, LPAR3, LPIN1, LPL, LRPAP1, LRRK2, LRRN1, LSS, LST1, LTA4H, LTB4R2, LTBP3, LTBP4, LTBR, LY75, LY86, LYG1, LYZ, M6PR, MAD1L1, MADCAM1, MAK, MAN2B1, MAN2C1, MAP2K2, MAP2K5, MAP2K6, MAP3K10, MAP3K11, MAP3K12, MAP3K13, MAP3K6, MAP3K7, MAP3K9, MAPK3, MAPK8, MAPK9, MAPKAPK3, MARK3, MARK4, MAST2, MAST3, MAST4, MASTL, MATN2, MBOAT4, MBTPS1, MC1R, MCHR1, MCL1, MCM8, MDM2, MDM4, ME3, MED12L, MED19, MEN1, MERTK, METAP1D, MFGE8, MFNG, MGMT, MGST2, MGST3, MICA, MICB, MKNK1, MLC1, MLH1, MLKL, MLST8, MLX, MMEL1, MMP25, MMP27, MOCS1, MPHOSPH8, MPI, MPZL3, MRGPRE, MRM2, MSH2, MSH6, MSLN, MSR1, MT1E, MTHFR, MTOR, MTRF1L, MTRR, MUC1, MUCL1, MVK, MYBPC3, MYLK4, NAAA, NAGLU, NAGS, NAPRT, NBL1, NCAM1, NCOA3, NCR1, NCR3, NCSTN, NDFIP1, NDUFA10, NDUFA12, NDUFA2, NDUFA3, NDUFA6, NDUFA9, NDUFAF1, NDUFB1, NDUFB2, NDUFC2, NDUFS5, NDUFS8, NDUFV2, NDUFV3, NEDD4, NEK11, NEK6, NELFCD, NELL2, NFE2, NID1, NKTR, NLRP1, NLRP3, NMB, NME2, NOD2, NOTCH4, NPEPL1, NPTX2, NPTXR, NQO2, NR2F6, NR6A1, NRBP1, NRG1, NRP1, NT5C2, NT5E, NTSR1, NUAK2, NUCB1, NUCB2, NUDT1, NUDT7, NUP107, NUP210, NUP50, OAS1, OASL, OAT, OGFR, OLFM4, OPN1SW, OPN3, OPRD1, OPRL1, OR2B11, ORAI1, ORAI2, ORM1, ORM2, OVGP1, OXER1, P2RX1, P2RX4, P2RX7, P2RY12, P2RY6, P3H3, PACSIN2, PADI2, PADI4, PAK4, PAM, PANX1, PARP1, PARP11, PARP2, PASK, PCBD1, PCSK4, PCSK5, PCSK7, PCSK9, PCYOX1L, PDCD1LG2, PDE1B, PDE4A, PDE6H, PDE8B, PDE9A, PDF, PDGFA, PDGFB, PDHB, PDIA3, PDIA6, PDK1, PDK2, PEAR1, PECAM1, PEPD, PF4V1, PGGT1B, PGLYRP1, PHKG1, PI16, PI3, PICK1, PIGM, PIGT, PIK3C3, PIK3R4, PIK3R5, PIK3R6, PIP4K2B, PIP5K1C, PKD2, PKD2L1, PKN1, PKN3, PLA2G12A, PLA2G6, PLA2G7, PLCB1, PLD1, PLD2, PLEK, PLEKHA6, PLEKHH2, PLEKHJ1, PLGLB1, PLIN2, PLOD1, PLSCR1, PMAIP1, PMS2, PNP, PODN, POGLUT1, POLA2, POLI, POLR3G, POLRMT, POMC, PON2, POR, POU5F1, PPA1, PPA2, PPIE, PPIG, PPIL2, PPIL3, PPP2R5D, PPP5C, PPT1, PRDX5, PREP, PRH1, PRKAB1, PRKAB2, PRKAG1, PRKAR2B, PRKCA, PRKCB, PRKCE, PRKCSH, PRKCZ, PRKD2, PRKD3, PRMT5, PRMT6, PRMT7, PROK2, PROZ, PRPF4, PRR4, PRRC2A, PRRT3, PSAP, PSEN1, PSMA2, PSMA4, PSMB1, PSMB3, PSMB5, PSMB8, PSMB9, PSMD2, PSMD4, PSMD8, PSMD9, PSME1, PSME4, PSMG3, PSPH, PTCH1, PTGDR, PTGER2, PTGER4, PTGES, PTGFR, PTK2B, PTPA, PTPN1, PTPN12, PTPN7, PTPRJ, PTPRM, PTPRN, PTPRS, PVALB, PVR, PXDN, PYGB, PYGL, PZP, QDPR, QSOX1, RAB27A, RABEP1, RABGAP1L, RAC1, RAC2, RAD21, RAD52, RALBP1, RAMP1, RAMP3, RAPGEF3, RASGRP3, RCE1, RCSD1, REEP5, RELT, RGL4, RGS12, RGS2, RGS5, RHD, RIOK1, RIPK1, RNASE2, RNASE3, RNASE4, RNASE6, RNASEL, RNASET2, RNF112, RNPEP, ROCK2, RPA1, RPL13, RPN1, RPS6KA2, RPS6KA4, RPS6KL1, RPSA, RPTOR, RRM1, RRP1B, RRP7A, RSPO4, RTKN2, RTN3, RTN4, RXFP2, S100A12, S100A13, S100B, S1PR5, SACM1L, SAMD3, SAMHD1, SCAP, SCD5, SCGB1C1, SCGB3A1, SCGB3A2, SCN5A, SCN9A, SCP2, SCPEP1, SDHB, SECTM1, SELL, SEMA3C, SEMA4B, SEMA4D, SEMG1, SENP6, SENP7, SERPINA1, SERPINB10, SERPINB6, SERPINB9, SERPINE2, SERPINF1, SERPINF2, SERPING1, SERPINI1, SETD2, SF3B2, SFRP1, SGCA, SGK2, SGMS1, SGPL1, SGSH, SHMT1, SIAH1, SIDT2, SIGIRR, SIGLEC10, SIGLEC11, SIGLEC12, SIGLEC5, SIGLEC7, SIGMAR1, SIK1, SIK2, SIRPB1, SIRT1, SKIC3, SLAMF8, SLC11A1, SLC12A7, SLC14A1, SLC15A3, SLC16A3, SLC17A9, SLC19A2, SLC1A7, SLC22A1, SLC22A15, SLC22A16, SLC22A31, SLC22A5, SLC25A29, SLC26A8, SLC28A3, SLC2A5, SLC30A9, SLC31A1, SLC36A1, SLC39A8, SLC5A11, SLC5A6, SLC67A1, SLC6A12, SLC6A16, SLC6A19, SLC6A6, SLC7A7, SLC9A3, SLCO3A1, SLCO4C1, SLFN11, SLIT1, SLK, SLPI, SMARCB1, SMG1, SMN2, SMPD2, SMPDL3A, SMPDL3B, SNAP29, SNCA, SNW1, SOAT1, SOAT2, SORCS2, SP1, SPECC1L, SPHK1, SPINT1, SPP1, SPSB2, SPTBN1, SPTLC2, SRD5A1, SRD5A3, SREBF1, SRPK2, SSR1, SSTR3, ST14, ST3GAL1, STAB2, STIM2, STK11, STK17B, STK24, STK32C, STK33, STK4, STN1, STXBP2, SUCNR1, SULT1A1, SULT1A2, SULT1B1, SUMF1, SUMO1, SYT1, TACSTD2, TAF1A, TAFA1, TAGLN, TANC2, TAPBP, TAPBPL, TARS1, TAS1R3, TBC1D1, TBK1, TBXAS1, TCF19, TDP1, TEC, TEK, TEP1, TESK2, TGFB3, TGFBI, TGFBR1, TGM1, THBD, THBS1, THBS3, THBS4, THNSL2, THSD1, TICAM1, TIMP2, TK2, TKT, TLR4, TMED1, TMED9, TMEM97, TMEM9B, TNFAIP6, TNFRSF10A, TNFRSF10B, TNFRSF10C, TNFRSF10D, TNFRSF13C, TNFRSF18, TNFRSF25, TNFSF12, TNFSF13, TNFSF13B, TNFSF15, TNFSF4, TNFSF8, TNNI3K, TNNT1, TNNT3, TNRC6A, TOB1, TOP1MT, TOR1A, TPBG, TPCN2, TPK1, TPM3, TPMT, TPSAB1, TPSB2, TPSD1, TRAF1, TRAP1, TREM1, TREML4, TRIB2, TRIB3, TRIM24, TRIM5, TRIT1, TRPM2, TRPM4, TRPM6, TSPO, TSPYL1, TUBA1C, TUBB2A, TUBB2B, TUBB4A, TUBB6, TUBG2, TXK, TXN, TXN2, TXNDC12, TXNRD1, TXNRD3, TYK2, TYMP, UBA6, UBE2D1, UCP2, UGCG, UGDH, UGGT2, UGT2B17, ULK3, ULK4, UMPS, UNC13D, UPK3A, UPP1, USP47, UTS2, VAMP1, VASH1, VCP, VDAC2, VDR, VIPR1, VIT, VKORC1L1, VNN1, VRK2, VSTM1, WDR5, WFIKKN1, WWOX, XCL1, XCL2, XPNPEP1, XPNPEP3, XRCC1, XRCC3, XRCC5, XYLT1, YEATS4, ZBTB22, ZDHHC7, ZNF100, ZNF211, ZNF385D, ZNF697, ZP3, ZSCAN25

Column: 12672_2025_2777_MOESM2_ESM.xlsx-S7-Unnamed_1; 12672_2025_2777_MOESM2_ESM.xlsx-S10-Unnamed_1; 12672_2025_2777_MOESM2_ESM.xlsx-S13-Unnamed_1
Genes (1311): A2M, AADAT, AANAT, ABAT, ABCA13, ABCA5, ABCA7, ABCB8, ABCC5, ABHD6, ABO, ACADM, ACADSB, ACAT1, ACKR3, ACP2, ACP3, ACP6, ACSS3, ACTN1, ACVR2A, ACYP2, ADA2, ADAM10, ADAM23, ADAM32, ADAMTS13, ADAMTS14, ADAMTS17, ADAMTSL4, ADCY2, ADCYAP1, ADGRB1, ADGRV1, ADH1C, ADH4, ADH5, ADHFE1, ADK, ADORA2B, ADRA2A, ADRA2B, ADRA2C, AEBP1, AGA, AGER, AGR2, AGT, AHRR, AKR1C1, AKR1C2, AKR1C3, AKR7A2, ALAD, ALDH16A1, ALDH1L2, ALDH2, ALDH3B1, ALDH3B2, ALDH5A1, ALDH7A1, ALDH8A1, ALDH9A1, ALOX12, ALOX15B, ALOXE3, AMACR, AMH, AMPD3, AMTN, AMY2B, ANKFN1, ANO2, ANPEP, ANXA5, AOAH, APBA1, APEH, APEX1, APH1B, APLF, APOBEC3B, APOBEC3G, APOC2, APRT, AQP3, AQP7, ARHGEF28, ARRB1, ARRB2, ARSA, ASGR1, ASIC3, ASNS, ASPG, ASS1, ATG16L1, ATIC, ATP1A1, ATP1B1, ATP2B1, ATP2B4, ATP2C2, ATP7B, ATRAID, AURKC, B3GAT1, B4GALT1, BACE2, BAD, BAK1, BARD1, BBOX1, BCAM, BCAR1, BCAR3, BCR, BDKRB2, BHMT, BHMT2, BICD1, BIRC5, BIRC7, BLVRA, BMP2K, BMP8A, BMPR1A, BOC, BPHL, BRCA2, BRD3, BRSK2, BSG, BTC, BTN3A1, BTN3A2, C1QTNF6, C1QTNF9, C1QTNF9B, C1RL, C3AR1, C4A, C5AR1, C9, CACNA2D1, CACNA2D3, CACNB3, CACNB4, CACNG4, CALM3, CAMK2D, CAMLG, CANX, CAPG, CAPN2, CAPZA2, CASP10, CASP3, CASP7, CASP8, CASP9, CAT, CATSPER2, CBLN1, CBLN3, CBR3, CBS, CCHCR1, CCK, CCKBR, CCL14, CCL23, CCL26, CCL3L3, CCNA1, CCNE1, CCR1, CD101, CD151, CD200R1, CD274, CD38, CD40, CD46, CD55, CD58, CD59, CD68, CD82, CD83, CD9, CDC25C, CDC42, CDC42BPA, CDC5L, CDC7, CDCP1, CDK10, CDK11B, CDK3, CDKN1A, CEACAM16, CEACAM3, CEACAM7, CEL, CELF4, CELSR1, CELSR2, CERS6, CES2, CFAP44, CFHR3, CGREF1, CHEK1, CHID1, CHN2, CHPT1, CHRNA5, CHRNB1, CHRNB2, CHRNB4, CHRNE, CHST1, CHST12, CHST13, CHST3, CHURC1, CLCA2, CLCN1, CLCN6, CLCN7, CLEC12A, CLK4, CLUL1, CMA1, CMPK1, CNGA1, CNGA3, CNGA4, CNPY4, CNTF, CNTN1, CNTN2, COL21A1, COL27A1, COL6A1, COMT, CP, CPA6, CPE, CPM, CPQ, CPS1, CPT1B, CPXM2, CPZ, CRAT, CREG1, CREG2, CRELD2, CRHR2, CRIPTO, CRMP1, CROT, CRTC1, CRYZ, CSF1, CSNK1D, CSNK1G2, CSNK1G3, CSNK2A2, CSPG5, CST3, CTBS, CTNNA3, CTPS1, CTSB, CTSF, CTSH, CTSO, CTSS, CTSW, CTSZ, CUBN, CXADR, CXCL17, CYB5D2, CYB5R2, CYB5R3, CYP19A1, CYP24A1, CYP27A1, CYP2C18, CYP2C19, CYP2C8, CYP2D6, CYP2E1, CYP2F1, CYP2J2, CYP2U1, CYP4B1, CYP4F11, CYP4F12, CYP4F22, CYP4V2, CYP4X1, CYTH2, DAGLA, DAGLB, DAND5, DAPK2, DBH, DCAF4, DCK, DCPS, DCT, DCTD, DDAH1, DDHD1, DDO, DDRGK1, DEFB1, DEPTOR, DFFB, DGAT1, DGCR6, DHCR24, DHFR, DHRS1, DHRS4, DHRS4L2, DHRS7, DIAPH3, DKK2, DKK3, DKKL1, DLG5, DMKN, DMPK, DNMT3A, DNPEP, DOCK8, DPP6, DPYD, DRD4, DROSHA, DSTYK, DTNBP1, DTYMK, DUSP3, DYRK1A, DYRK4, EBPL, ECRG4, ECT2L, EDN3, EDNRA, EFNA5, EFNB3, EIF2AK1, EIF2AK2, EIF2AK4, EIF4E, EIF5A, EMILIN3, EMP2, ENC1, ENDOU, ENGASE, ENOSF1, ENPEP, ENPP6, ENTPD6, EPCAM, EPDR1, EPHA1, EPHA10, EPHB1, EPHB4, EPHB6, EPHX2, ERAP1, ERAP2, ERCC1, ERCC2, ERCC3, ERCC6, ERG, ESYT2, EZH2, EZR, F2R, F2RL1, F2RL2, F7, FAAH, FAM177A1, FAM20A, FAM3B, FAM3C, FANCA, FAT3, FBN2, FBXL17, FCGR2C, FCRL3, FECH, FGD4, FGF12, FGF2, FGFR4, FKBP10, FKBP1A, FKBP1B, FKBP2, FKRP, FLCN, FLT3, FMO2, FMO3, FMO5, FMOD, FNTA, FNTB, FOLH1, FOLR3, FREM1, FSTL4, FTH1, FUCA1, FURIN, FUT2, FUT3, FZD10, FZD3, FZD5, FZD7, GAA, GABRA5, GABRB3, GABRR1, GABRR2, GAD1, GAK, GALC, GALNS, GALNT18, GALNT2, GALT, GANAB, GATM, GBA1, GBA2, GBP6, GCH1, GCLM, GDF6, GDF7, GEM, GFER, GFM1, GFOD2, GGCX, GGH, GGT1, GGT6, GIPR, GJA1, GJA3, GJB4, GJB6, GJC1, GLDC, GLO1, GLS, GM2A, GNB3, GNE, GNL3, GNLY, GP1BA, GP6, GPA33, GPC1, GPIHBP1, GPLD1, GPR135, GPR160, GPR17, GPR27, GPR35, GPR63, GPR78, GPR85, GPR87, GPX4, GPX7, GRID1, GRIN2A, GRIN2C, GRIN3B, GRK4, GSS, GSTA1, GSTA4, GSTCD, GSTK1, GSTM3, GSTM4, GSTO1, GSTT2B, GSTZ1, H3-3A, H3C13, H3C6, H6PD, HAGH, HAPLN3, HCAR2, HCAR3, HCN2, HDAC10, HDAC11, HDAC3, HDAC7, HEXA, HKDC1, HLA-A, HLA-C, HLA-DOB, HLA-DQA1, HLA-DQA2, HLA-DQB1, HLA-DRB5, HLA-E, HLA-G, HLCS, HMBS, HMGCS2, HPSE, HSD17B11, HSD17B14, HSD17B7, HSD3B7, HSP90AA1, HSPG2, HTR2A, HUNK, HUS1, HYAL3, ICMT, ICOSLG, IDH2, IFNAR1, IFNAR2, IFNLR1, IGSF11, IHH, IKBKE, IL11RA, IL12A, IL12RB2, IL15RA, IL17D, IL17RA, IL17RC, IL18, IL18BP, IL1R1, IL20RA, IL20RB, IL32, IL34, IL36B, IL36R, IL36RN, ILKAP, IMPA1, IMPA2, INPP1, INPPL1, INSIG2, INVS, IPO8, IRF3, ISLR2, ITGA7, ITGAV, ITGB5, ITIH4, ITPA, ITPKC, ITPR2, ITPR3, JAK2, KALRN, KAT8, KBTBD2, KCNC3, KCNJ11, KCNK1, KCNK13, KCNK17, KCNS3, KDM5B, KDSR, KEL, KHK, KIR2DL4, KLC3, KLHL17, KLHL29, KLHL3, KLHL36, KLHL5, KLK1, KLK12, KLK13, KLK7, KLK8, KLKB1, KLRC1, KRT18, KRT19, KSR1, L3MBTL1, L3MBTL3, LAD1, LAMA1, LAMA5, LAMB1, LAMC1, LAMP3, LARS1, LCN2, LGALS2, LGALS3, LGALS7, LGALS7B, LGALS8, LGALS9, LHCGR, LIG1, LIG3, LILRA2, LILRB1, LIMK1, LIPC, LIPK, LIPM, LMAN1, LMTK2, LPA, LPAR1, LPAR3, LPIN1, LRIT2, LRPAP1, LRRC15, LRRK2, LTB4R2, LTBR, LTF, LY6D, LY6K, LY75, LYG1, LYN, LYPD5, LYZ, M6PR, MAG, MAN2B1, MAN2C1, MANBA, MAP2, MAP3K10, MAP3K11, MAP3K2, MAP3K3, MAP3K6, MAP3K7, MAPK11, MAPK12, MAPK13, MAPK15, MAPK8, MAPK9, MAPT, MASTL, MATK, MBTPS1, MC1R, MCM8, MCOLN2, MCOLN3, MED19, MERTK, METAP1D, METTL21A, MFGE8, MGLL, MGMT, MGST1, MGST2, MGST3, MICA, MICB, MIEF2, MIF, MINPP1, MKNK1, MLC1, MLKL, MLST8, MMP16, MMP17, MMP25, MMP27, MOCS1, MPHOSPH8, MPZL3, MRC2, MRGPRX3, MRM2, MSH2, MSH6, MST1, MT1A, MT1E, MTAP, MTHFR, MTOR, MTRF1L, MTRR, MUC1, MUC15, MUC4, MXI1, MYH14, MYLK2, MYLK4, MYO3A, NAAA, NAALAD2, NAGA, NAGLU, NAGS, NALCN, NAPEPLD, NAPRT, NAPSA, NCEH1, NCF2, NCOA1, NCOA3, NDUFA10, NDUFA11, NDUFA3, NDUFA6, NDUFAF1, NDUFAF4, NDUFB2, NDUFB5, NDUFC1, NDUFC2, NDUFS4, NDUFS5, NDUFV2, NDUFV3, NEK1, NEK11, NEK4, NEK5, NELFCD, NISCH, NKTR, NLRP1, NME1, NME2, NMUR1, NOD2, NOS1, NOS2, NOTCH4, NPC1, NPEPL1, NPNT, NQO2, NR2F6, NR3C1, NRBP1, NRG4, NRIP1, NRXN2, NTNG1, NUBPL, NUCB1, NUP107, NUP210, NUP50, NUP62, OAS1, OBSCN, OCLN, OGFR, OLFML3, OLR1, OPN1SW, OPN3, OPN4, OR51E1, ORAI1, OVCH2, OVGP1, OXGR1, OXTR, P2RX4, P2RX6, P2RY11, P2RY12, P2RY2, PADI2, PADI3, PAK1, PAM, PANX2, PAOX, PAPOLA, PARP1, PARP2, PARP4, PASK, PAX8, PC, PCBD1, PCK1, PCNA, PCSK2, PCSK4, PCYOX1, PCYOX1L, PCYT1A, PDCD4, PDE2A, PDE4C, PDE6A, PDE7A, PDE8A, PDE8B, PDE9A, PDF, PDGFB, PDGFRL, PDHB, PDHX, PDIK1L, PDK2, PEAK1, PEBP1, PENK, PEPD, PERP, PGD, PGGT1B, PGLYRP3, PGLYRP4, PI15, PI4KA, PICALM, PIEZO1, PIGF, PIGK, PIK3C2B, PIK3C2G, PIK3C3, PIKFYVE, PIP4K2A, PKM, PLA2G12A, PLA2G15, PLA2G4B, PLA2G6, PLA2R1, PLAT, PLCB1, PLCE1, PLCG2, PLD1, PLEKHH2, PLGLB1, PLSCR4, PLTP, PMM2, PMS2, PNP, POGLUT1, POLA2, POLB, POLG, POLI, POLRMT, PON2, POU5F1, PPA1, PPA2, PPARA, PPIA, PPIC, PPID, PPIE, PPIL1, PPIL2, PPIL3, PPP1R13L, PPP1R1B, PPP3CC, PPP5C, PPT1, PPWD1, PRADC1, PRCP, PREP, PRG2, PRH1, PRIM1, PRKAB1, PRKACA, PRKCA, PRKCD, PRKCSH, PRKD3, PRKG2, PRLR, PRMT6, PRMT7, PROZ, PRPF31, PRPF4, PSAP, PSCA, PSEN1, PSEN2, PSMA5, PSMB9, PSMC5, PSMD2, PSMF1, PSORS1C1, PTAFR, PTGDR2, PTGES, PTGFRN, PTGS1, PTK6, PTN, PTPA, PTPN12, PTPN13, PTPN5, PTPRF, PTPRJ, PTPRS, PVR, PYGL, QDPR, QRFPR, QSOX1, QSOX2, RAB27A, RAB5A, RABEP1, RABGAP1L, RAD21, RAD52, RALA, RALBP1, RAMP1, RAPGEF3, RAPGEF4, RAPGEF5, RASGRP1, RASGRP3, RBBP9, RBL2, REEP5, REV1, RFK, RGS12, RGS17, RGS19, RGS5, RHD, RHEB, RIOK1, RIOK2, RIPK3, RIT1, RNASE4, RNASEL, RNASET2, RNPEP, RORC, RPA1, RPL13, RPS2, RPS6KB2, RPS6KL1, RPSA, RRAS2, RRM2B, RRP7A, RSPO2, RTKN2, RTN4, RYR3, S1PR5, SBSN, SCAP, SCNN1A, SCNN1D, SCTR, SCUBE2, SDHB, SDR42E1, SECTM1, SEMA3E, SEMA4B, SEMA4D, SENP6, SENP7, SERPINA11, SERPINB1, SERPINB10, SERPINB11, SERPINB13, SERPINB3, SERPINB5, SERPINB6, SERPINB8, SERPINB9, SERPINC1, SERPIND1, SERPINF1, SERPINF2, SERPINI1, SERPINI2, SF3B2, SFTA2, SFTPD, SGCA, SGK2, SGPL1, SGSH, SGSM3, SIGIRR, SIGLEC12, SIGLEC5, SIK2, SIRPB1, SIRT1, SKIC3, SLAMF7, SLAMF8, SLC12A6, SLC12A8, SLC15A1, SLC16A5, SLC19A1, SLC1A1, SLC1A3, SLC1A5, SLC1A7, SLC22A1, SLC22A25, SLC22A3, SLC22A31, SLC22A5, SLC24A1, SLC25A1, SLC25A29, SLC25A4, SLC26A8, SLC27A4, SLC28A3, SLC2A5, SLC30A8, SLC30A9, SLC36A1, SLC38A1, SLC38A4, SLC47A1, SLC47A2, SLC5A11, SLC5A4, SLC67A1, SLC6A11, SLC9A1, SLC9A3, SLCO1C1, SLCO2B1, SLCO5A1, SLIT1, SLPI, SLURP1, SMAD3, SMARCA2, SMARCA4, SMARCB1, SMN2, SMOC2, SMOX, SMPD2, SMPDL3A, SMPDL3B, SMYD2, SNAP29, SNCA, SOAT2, SOCS6, SOD1, SOD3, SORCS2, SORD, SP1, SPARCL1, SPECC1L, SPHK1, SPHK2, SPINK2, SPINK6, SPINT1, SPP1, SPSB2, SPTBN1, SPTLC2, SPTLC3, SRD5A3, SRI, SRPRB, SSR1, ST14, ST3GAL4, STAB2, STAT4, STAT6, STEAP1, STK10, STK17A, STK31, STK33, STK38, STK39, STN1, SULT1A1, SULT1A2, SULT1C2, SULT1C3, SULT1C4, SUMF1, SV2A, SV2B, SYK, SYT15, TACR1, TACR2, TACSTD2, TAF1A, TAFA1, TAPBP, TAPBPL, TBC1D1, TCF19, TDP1, TDP2, TEC, TERT, TEX101, TEX14, TF, TFPI, TGFB3, TGM1, TH, THBS3, THNSL2, THRB, THSD4, THSD7B, TIE1, TINAGL1, TJP1, TK2, TKT, TLL2, TLR1, TLR2, TLR3, TLR6, TM2D1, TM4SF1, TMED9, TMEFF2, TMEM97, TMEM9B, TMSB10, TNFRSF10B, TNFRSF10D, TNFRSF11A, TNFRSF25, TNFRSF6B, TNFSF10, TNFSF11, TNFSF15, TNIK, TNKS2, TNN, TNNI3K, TNNT1, TOP1MT, TOR1A, TPCN2, TPO, TPSB2, TPSD1, TRAF1, TRAP1, TRIB3, TRIM24, TRIM5, TRIT1, TRPM4, TRPV3, TRPV4, TRPV6, TSC1, TSG101, TSLP, TSPO, TSPYL1, TTBK2, TUBA1C, TUBB1, TUBB2B, TUBB3, TUBB6, TUBG2, TWSG1, TXK, TXN, TXN2, TXNRD2, TXNRD3, TYMP, TYMS, UBA6, UBE2N, UCHL1, UCHL3, UCN2, UCP2, UGDH, UGGT2, UGT1A10, UGT1A6, UGT1A7, UGT1A9, UGT2B17, UHMK1, ULBP2, ULK2, ULK4, UMPS, UPP1, USP2, USP47, USP7, UST, VAMP1, VAMP8, VCAM1, VCP, VMO1, VN1R1, VRK2, VWA1, WFIKKN1, WNK2, WNK4, WNT10B, WNT4, WNT5A, WNT7A, WRN, WWOX, XCL2, XCR1, XDH, XPNPEP3, XRCC3, XYLT2, YEATS4, YES1, YWHAE, ZDHHC7, ZNF100, ZNF211, ZNF568, ZNF697, ZNF816, ZP3
